Paper: PMC4581687 (part 2 of 3)
Source: Rummagene, which extracts columns of genes from supplementary tables. Genes are given as human symbols even where the study used another organism, and not in the table's order.

Column: pone.0139165.s006.xlsx-DEGs-Gene_Symbol
Genes (1225): CXCL2, CDH5, GADD45B, PLEKHA6, MRPL17, SOCS3, AP1G2, IFIT3, CANT1, BACE2, FHL5, PSIP1, ACP5, TCEAL2, ZCCHC24, GBP1, HSPB6, PXDC1, MYLK, PKM, COXFA4L2, MYO1B, AKAP1, HEATR1, EDNRA, CAPN15, SRPK1, GCNT3, PDLIM3, HPCAL1, DBNDD1, PGAP6, COA4, FTSJ3, NOTCH1, ITGA1, HIGD1B, MMRN2, AKAP7, SAR1B, NOC2L, SLC67A1, NAT9, ABHD6, EMP2, KCTD15, SF3B4, SNRPA, TJP1, FA2H, SDF2L1, ABCA6, OPLAH, MAP3K8, AP1M2, MAP3K3, BACH1, GNAQ, CD93, HBEGF, TSPAN4, DNAJB1, DZIP1, TMEM74B, CHSY1, SYT11, PRDX4, SYNM, GLB1L2, CDH19, LILRB2, CCL4, MRPS33, MEAK7, FPR2, FADS3, LILRB5, EVI2A, NARF, LSR, CEMIP2, C1GALT1, GSN, GOLGA3, RGL1, H3-3B, CFP, HEG1, HSF2BP, FBXL7, TMEM100, ETS1, MRM2, CLIC4, JUP, SOCS2, TMPRSS4, ADAMTSL3, PTPRD, NAALAD2, TMCO1, AKT3, MEN1, PLA2G5, NELFA, LDB2, GYPC, PRF1, MT1X, CTNNAL1, EPN3, MVB12B, CALHM2, YIPF2, CNN1, UPK3B, FGFR4, PDE8B, LST1, AGR2, ADGRA3, SMUG1, HDGFL3, C1QA, LAMA4, LYVE1, TMSB15A, MT1HL1, FEZ1, EPS8L1, PZP, ACE, LMOD1, CRABP2, EDNRB, COX7A1, JCAD, P2RY14, TTN, RASSF2, HSD11B1, AGTPBP1, LGALS3BP, TGM2, LAMB2, EMP1, PTK6, ADGRE1, TMEM106B, NR2F6, PLPP1, PPFIBP1, MYH10, TNFRSF1B, COG2, CSF3, KCNK5, JUNB, MTX2, MAFF, APOL3, PDZRN3, CYBRD1, WWC2, FBLN5, DEPP1, MT2A, FCER1G, STARD8, TBX5, DCTPP1, PDK4, LCP2, TMEM214, PDLIM2, DUS1L, OGFOD3, RBP1, LLGL2, MAL, RUNX1T1, CEP170B, NPM1, TAL1, EIF3B, CDKN1C, NSF, SIRPA, ARHGEF16, PDPN, IDI1, PDE5A, ECM2, SDAD1, ASPA, FABP4, DOK5, ESRP2, BNIP2, EPB41L2, RAB5IF, PIK3IP1, PPP1R14B, CD52, PPP1R12A, BTG2, GDF10, FBLN1, MYH11, IRF1, STARD13, DYNC1LI1, ADAMTS1, FAT4, TUBA1A, NOP2, TIE1, CCND2, TAGLN, FOSB, KLRF1, PKP3, CKAP4, MYO1F, CDK5RAP3, ARHGEF26, DENND5A, IFFO1, GFER, GIMAP5, RIN3, EFCC1, DAP3, TSPAN7, CEACAM1, TGFB1I1, SMARCA2, BICD2, CTTN, NEO1, TIMP3, SPON1, C11orf21, LDLR, PODXL2, WFDC1, ZMIZ1, KLF2, GAS6, IP6K1, UTRN, RABEP2, ZNF692, ATF3, PKNOX2, VASH1, FAM120A, RAMP2, CDK16, TFB1M, SLC7A7, IL33R, GPM6A, LTBP4, TNFSF10, LZTFL1, BUD23, SLC35F2, GFUS, VWA1, LIMD1, MME, MACF1, LMO7, AOAH, SLC31A2, F8, NUP42, RRAGB, LIMS2, PTGER4, NTM, KCNJ8, GAPDH, TGFBR2, DOCK6, FCN1, DPP3, APOBR, SDHA, CORO1C, LSM12, KRT10, RGCC, FLAD1, GMPPA, VEGFD, HMGB3, CRIM1, TINF2, CCN5, HDHD3, PPP1R16B, ITM2A, AP1S2, TBX3, FKBP1A, SLIT2, BACH2, NID1, KANK2, ID4, B3GALNT1, ENTPD5, ALG8, NEDD9, PABPC3, VWF, ITPKB, PCDH12, DPEP2, NDST1, ABCC9, SEC14L3, PMM2, MSR1, DIXDC1, ADARB1, ITPA, LBHD1, SEMA3G, PARP1, CRBN, GLUD1, HEY1, CAV2, MICALL2, PGAP1, OGN, MAP4, ENTREP1, CD34, PRNP, GALE, EMP3, C5AR1, CRYBG3, NFIL3, ATP1B1, FGFR2, LAMP3, TMED9, PCDH17, MYCT1, SNCA, ADGRB3, PLPP2, PFAS, POLR2B, LARP1, FMO3, MCL1, CASP1, PEG3, DES, LBH, HMGCR, TSC22D1, SLC38A2, STAT5B, DOCK2, BPHL, PRRC2C, SERPINB9, ROBO4, FABP5, TACC1, CASS4, HBB, TPI1, PTRH2, DNASE1L3, SLC39A8, RTN1, VEGFC, ADGRG1, SLC50A1, C14orf132, FUT3, APBB2, SEMA6A, IER2, GPER1, EHD2, CAND2, SERPINB6, STK39, DUSP1, SEC31A, IL18RAP, VGLL3, ANGPT1, VCL, MRPS34, DCTN3, CCS, KLF4, LARP6, MNDA, TNFRSF21, KDELR3, SELP, SPTBN1, TRPV2, SELE, CRTAC1, FCGR3B, EGFL7, GZMH, INAVA, PTGDS, SPOCK2, RAPGEF1, VIPR1, LAD1, SFTPC, UGGT1, ACBD3, SVEP1, GTF2H4, PNPLA6, ARAP3, CYRIA, B3GNT3, STX12, PLPP3, SORD, GNPAT, FLRT3, JTB, CNPY2, STAG1, PLSCR4, ST6GALNAC2, LGR4, FILIP1L, MLEC, CAVIN2, NES, POLR3E, BTK, SEC14L1, GGCT, ABCC3, TCF21, IL6, ROCK1, TNNC1, ACAT1, CETP, OLFML2A, PAFAH1B1, ADGRG6, DKK3, POLR1C, CAMK2N1, PRKCB, SEPTIN4, CYP27A1, IRF8, TNS2, PRDX2, DOCK4, CCN2, CRISPLD2, IFNGR1, LRP1, SH3BP5, MEF2A, ZNF423, GNLY, ABCB6, HLA-E, PIAS1, SLC11A1, SMAD6, GORASP2, TBC1D9, PLA1A, DACH1, SRD5A1, CLEC10A, ID3, AGTR1, TIMP1, OLA1, EGR1, SPINK1, SOX17, SMYD5, AHNAK, CSTA, TNKS2, CXCL12, TMT1A, TTC28, ATP2C1, CHN1, NAALADL1, RASIP1, WFS1, KLRK1, AMMECR1, NOP14, DNAJA1, PIK3R1, REEP1, PYCR1, LTC4S, ADAMTS8, SMPDL3B, ZBTB16, RRAGA, DLC1, PDLIM1, ATP1A2, ADGRL4, LIMCH1, PTPRC, ZNF331, STX11, CLEC1A, NPR1, CLDN7, RASL12, TM6SF1, FLI1, TRAP1, JUN, ACACB, STOM, ENG, CASP6, RXRG, SLC1A1, FZD4, S100A8, DKK2, COL10A1, GNG11, RNF11, VIM, GAS7, ADAMTS9, CYBB, PTPRB, NDNF, RNF38, IL33, CA4, ZYX, HYAL2, NSMF, FXYD6, UBN1, SLC19A2, TUBB6, DDX42, CHPF, GMFG, GATA6, DCHS1, TLN1, CHD4, SLA, ST14, CD83, PPP4C, PDXDC1, NR4A1, SFN, TSPAN5, WASF3, CD247, P2RY13, GJA4, CLDN3, ADAM28, GOLM1, RAPGEF4, RUNX1, ABLIM3, SMAD7, DAP, LYPLA2, N4BP2L1, PRKAR1A, PRELP, STK10, LAP3, SRPX, ZNF593, RRAS, SRF, RBM47, PLK3, MARCHF8, SPP1, SIRT7, XCL1, EVPL, RCAN1, SCN7A, MRPL3, TNFAIP1, ITPRID2, FGF2, SNRNP25, FKBP4, EIF5B, CALM1, LGALS1, PHKA1, CHPF2, SLIT3, TNFSF12, TOP6BL, ADH1B, NR4A3, SAMHD1, CYP26B1, GAB2, LGSN, MRPL9, DAZAP2, CDO1, DCAF16, GCDH, AGTR2, EIF1, ARID5B, JAK2, NFASC, GPR65, SPRING1, MST1R, AP3D1, FGL2, PRRG1, COL13A1, FLNA, CEACAM5, ANXA3, DVL1, AKAP12, NXPE3, SERPING1, PRSS22, CLASP2, GHR, POLR2H, PTPRM, SERINC3, JAM3, ZMYND11, TOX3, SGCA, HPS5, INPP1, HOOK1, EPCAM, ARC, NLRP3, GIMAP6, KLF10, ELMO1, SESN1, ITGA4, RIN2, NCOA1, TMEM109, MIF, RDX, ARHGAP25, HSPB7, FUT2, CP, SMG7, PAPSS2, RARRES2, TMEM62, IL1R1, COASY, MAF, PNRC1, TMEM47, SORBS3, ASXL1, PTPN21, KCNK3, FMO2, MYL9, NKG7, GATA2, MFAP4, ITK, KCTD12, FUT1, ADRB1, FASTKD3, AQP4, PTGIR, GNL3, RAB25, RIGI, YPEL5, CCT3, SYNE3, PCYT2, CTIF, CHMP3, EFNA4, IGFBP3, SLC2A3, LHFPL6, SPINT2, MRPL58, GPM6B, SLC15A3, LAMA2, CFD, SH2B3, LAMC3, QKI, KAZN, RNF13, EPAS1, ABCA8, CDK17, NIPSNAP1, HDLBP, PFKP, SOX4, NSUN5, OLFML3, FAXDC2, FCN3, ADGRL3, POLD2, THBD, NR3C1, COA1, DPT, EMC8, BSPRY, DROSHA, SEMA5A, PTH1R, CLDN5, EGFL6, HIPK3, GABARAPL1, ENC1, TRAF4, SLC19A3, SLC26A2, WWTR1, PIP5K1B, NCOA4, RHOD, ANOS1, MSN, KAT6B, ECHDC3, WWC3, SSR4, COL6A1, ELMO3, AUP1, RAB8B, HSPB8, PDE2A, TSPAN14, HNRNPM, CCN1, DSE, SORBS1, B4GALT3, FAS, LCN2, KIAA0040, ATIC, CST7, HIF3A, CLDN18, MCTS1, SLC35B1, MFNG, CHRDL1, INPP5A, MPDZ, DOK2, S1PR1, GGPS1, TGFBR3, DAB2, OSBPL11, OASL, LMO2, EGR2, ODR4, AK4, ACTG2, OSTM1, ACKR4, TMEM63A, CEACAM6, BTN3A3, DECR2, CSF2RB, MARCO, ADIPOR2, MAOB, TMEM140, SELPLG, MRPL28, ZFPM2, KLF9, MDK, JMJD1C, NDUFS8, TARP, METTL1, TNXB, A2M, NCKAP1L, PPP1R15A, IL7R, SLC25A10, RPN2, PRR36, CAT, SNRK, ST6GALNAC5, RBMS3, IL2RB, IARS2, SPARCL1, FAM107A, MYO15B, GPX3, SDC1, EPRS1, SLCO2B1, ADPRH, INPP5K, SGCG, TUFM, VSTM4, DUSP7, HERC1, STX7, CYB561, NQO1, PPM1F, TRHDE, DEPTOR, PXN, CLEC3B, FASTKD1, FSTL3, WARS1, PID1, LILRA6, DKC1, PKIG, ULK2, CLIC3, ICAM2, F10, PMP22, EMCN, PDCD6, WNT2, S100A3, POLG2, DPYSL2, SEZ6L2, ZEB1, GAB1, ADRB2, JUND, CDC37L1, CX3CR1, SLCO2A1, FAM171A1, NDRG4, EFEMP2, VAMP3, HACD1, PIAS3, NVL, KLF11, OLR1, TNS1, ERG, MOGS, STYK1, WFDC2, DENND3, PODXL, PPAT, CCRL2, TNFAIP3, PDIA4, FOS, HECA, MRPL24, TIMCC, TRABD, RAB8A, SMG5, CARM1, SACK1E, RAMP3, RECK, DSG2, KRT18, VSIG4, ICA1, UGT8, DENND2A, GARRE1, BMP5, WASF2, ARHGAP32, AOC3, UQCRQ, GRIA1, ABI3BP, MMRN1, GIMAP4, VPS26A, DNAJA3, PHKG2, ARHGEF6, IQSEC1, CDH13, TBX2, NEBL, OXLD1, FOXF1, STON1, FGR, TEX2, CAVIN1, SEPTIN10, HOXA4, HEY2, REPIN1, TTC3, TLR4, ERBB3, GRK5, PLA2G4C, SOX9, B3GNT2, LRRC32, MCAM, CCDC102B, SF3B3, LRRN3, BCHE, CALD1, GPC3, KCNK1, LMCD1, ARHGEF3, ITIH5, ZFP36, CSPG4, NDRG2, ETV4, CASQ2, ATP1B3, EPS15, AXL, MT1H, CEBPD, GPR4, SPTAN1, PABPC1, ZNF281, GFOD1, CD69, ADSS2, CBX7, HSPB2, NEK7, ARHGEF10, SLC39A4, ITPR1, HGF, RGS2, WDR45B, SPAG4, CRYAB, TJP2, MEIS1, APOBEC3A, MMP15, TESC, MORC2, DYNC2H1, WIF1, ADGRL2, CD36, CBX3, ITGA5, KDM5B, HCK, TLE4, ZNF195, PLCL1, GSTM5, SASH1, ZNF106, GALNT7, MAPRE2, PSD3, PMEPA1, ZBED2, LCP1, C7, ACVRL1, ACADL, CASKIN2, ADIRF, ITGA8, PDE4B, CRTC3, PCLAF, ZEB2, RGS13, SDCBP, SFTPA2, CLIC5, DUOX1, KHDRBS1, CARD8, CARMIL1, HEBP1, DNAJB4, SCRIB, FRMD4A, EIF4G3, ALDOA, TPBG, PHACTR2, PRX, ARHGAP29, PHLDA2, RGN, LDHA, ANKS1A, TMOD1, FPR1, ARHGEF17, FHL1, BIK, P4HB, TCF4, EML1, RAB26, MAP3K12, MT1M, EDN1, CREBL2, CBFA2T3, LRRC59, RYBP, ARHGAP15, ARID5A, SLC52A2, SLK, AMOTL2, RAB40B, APOLD1, AGER, H1-0, RABIF, HLX, BTG1, SOBP, SEPHS2, PAICS, CALCRL, ACKR1, SGK1, BZW2, AIMP2, GAS1, GTF2IRD1, CRCP, CRTAP, CEP72, TFB2M, TRIM2, SGCE, TJP3, PUM1, PECAM1, IL11RA, FERMT1, RGS9, KNOP1, PDZD2, EOGT, NFYB, EIF1B, TRIT1, TMEM204, IL18R1, CCL23, CNN3, E2F6, FYN, NME1, C1QB, NFKBIA, PRKD3, KHDC4, DAPK3, MRPL12, STAP2, TBC1D4, ARAP1, STXBP6, SRM, AOX1, JAM2, EDIL3, PPBP, NCF2, EFEMP1, BMPR2, NEDD4, FLT1, FNBP1, ADAM17, PIK3C2A, FERMT2, KCTD13, HOXA5, DDX3X, APRT, PALMD, PPM1D, MRPL35, ILK, NRN1, DCN, RHOA, SFXN1, RAI2, SFTPD, UTP25, CORO2B, WDR46, PRR5, ABCA3, KANK3, OLFML1, RRS1, NDUFB11, TEK, PROS1, PDGFRB, FOXF2, OPTN, COLGALT2, TMEM223, EHD1, CPB2, ARMCX1, AQP1, TNS3, CAV1, CCDC69, KLRD1, KAT2B, PRKCH, ARHGEF15, CES1, MORF4L1, LZTS3, RIPOR1, SSH3, PCGF1, ABHD5, KMO, NOTCH4, TMEM134, CNKSR1, QDPR, OVOL2, SOSTDC1, SYNJ2, CSRP1, RTN4, FKBP2, ILF2, NXF3, MEIS2, EPB41L3, KLF6, COLEC12, TBX4, ARHGAP6, SLC6A4, TMED3, FXYD1, RGS17, ANXA6, BIN2

Column: pone.0139165.s002.xlsx-triplet-Genes
Caption: miRNA and TF, which were called the "cachets". The results are shown in the **S2 Table**  The cachets of the three subnets.(XLSX)  Click here for additional data file
Genes (135): APP, SP2, TAF7, HMMR, BAZ1B, UBE2C, CDC7, RAD51, CDC25A, BCL3, KLF5, PRDX3, NCBP2, BSG, PTCH1, PDE4D, HNRNPR, VDAC1, BUB3, ARID4A, CASP7, SLC25A5, NUP62, ARID1A, PLSCR1, SEL1L, RB1, RAD23B, FUS, WBP4, CCND1, MAP4K5, DNM2, ETF1, ZNF638, CCND3, MET, PCMT1, ATP2A2, PFN2, ATF1, SNRPB, BCL6, RERE, RRAS, INSIG1, PAICS, MAPK9, IRF1, ACTR3, NEDD4, VAMP3, SYN2, COL4A1, CDK1, CALM3, E2F3, TNFAIP3, CBX3, ACTA1, PIM1, SH3GLB1, EIF2S1, CDKN1A, SFPQ, FOSL1, NRP1, PSMD14, HBP1, MSH2, HERPUD1, ATM, DICER1, ACTR2, SPEN, ID3, CSNK1A1, ABCA1, NASP, SPTBN1, RPL31, PNRC1, TPD52, TAF11, PJA2, CUL5, H2BC21, NHERF2, TOMM20, TRIM37, QKI, BTG1, SERBP1, SLC2A1, YBX1, EIF4G2, ATP5F1B, NDUFA2, CCNL2, ID2, SHC1, NRAS, CD2AP, HIF1A, CCNT1, TMPO, TEAD1, N4BP1, DNAJC8, HIPK2, TOP2A, RIT1, CEBPA, POLR2D, CALM2, VEGFA, SKI, LCP1, RPS6KB1, DDX5, LAMC1, REV3L, MYH10, C1QBP, NOLC1, MCM3, DSG2, STC2, PLEKHF2, ACTG1, PPARA, EXT2, KHSRP, CRKL, ARFGEF2

Column: pone.0139165.s002.xlsx-triplet-TFs
Caption: miRNA and TF, which were called the "cachets". The results are shown in the **S2 Table**  The cachets of the three subnets.(XLSX)  Click here for additional data file
Genes (27): MYB, RBL2, TFAP2A, E2F4, SMARCA4, REST, SOX2, ETS1, FOS, TFAP2C, E2F2, CREB1, E2F1, STAT3, JUN, STAT1, STAT5A, CTCF, TP53, HIF1A, RB1, CEBPA, EPAS1, POU2F1, SP3, MYC, SP1

Column: pone.0139165.s002.xlsx-crosstalk-Genes
Caption: miRNA and TF, which were called the "cachets". The results are shown in the **S2 Table**  The cachets of the three subnets.(XLSX)  Click here for additional data file
Genes (519): PIAS2, GGA3, CHD4, TGIF1, BCL10, TNFAIP3, LAMTOR5, CCT4, CALM1, UBE3A, SP2, GNAS, PKM, PSMD7, CHEK1, UBR5, PKD1, STRN4, PDCD6, LTBP1, CTNNA1, SP1, NR3C1, ARRB2, CAV1, RNF11, UBE2E1, SDCBP, NRBF2, RAB5B, PLCG1, UBA2, ATM, PBX2, LAMC1, MYH9, VAMP8, TAF11, DMWD, RNPS1, CEBPG, SMURF1, SUZ12, KPNA2, EED, RORA, DAG1, CDH2, PIK3CA, PCNA, ITSN1, SPAG9, SMC1A, IRAK1, NUCLEOLIN, BID, PRKCE, XBP1, CCT5, EIF4G2, TEAD1, NR2F6, MAPK3, MORF4L2, THBS1, ZMYND11, MCM3, ERG28, MCM2, SERBP1, PAK1, MTA1, SRGN, ILF2, GABARAPL2, STRN3, YWHAE, PBK, RAB5A, TBP, H2AX, PCBP2, AGO3, RPS6KA3, SNX2, ITGA6, USP25, PRKCD, UBE2D3, PNN, PPP2R2A, PSME3, MEF2A, PLAGL1, CUL3, SMARCC1, IL2RB, EIF4B, SIRT1, TRAF3, UBQLN2, TNPO1, YWHAB, NR4A1, TOP2A, CSNK1D, FHL2, NPM1, TERF2IP, MTHFD1, SMAD7, PTP4A2, TRIM37, RNF7, ETV1, CAST, GNAI1, DBF4, TDG, THRA, COL4A2, PSPC1, NFYC, STAT5B, HSP90AB1, TLE1, SMARCE1, HNRNPK, TSC22D1, SMARCA4, CUL4A, PCMT1, RNF2, POLR2D, NCOR2, PPP1R2, NAP1L1, GRB10, SF3B1, MAPK1, SOCS1, NOLC1, VIM, ZFP36, FUS, BCL2, TBX3, USP33, PFKP, CD2AP, FBXW11, UBE2E3, CASP7, ATF7, SMURF2, TRPC3, MOB4, DAB2, SPTBN1, IRF1, RAPGEF1, SIAH2, SLC25A22, ZNF148, GRB2, TBPL1, IRS1, NRP1, DDX17, RPL23, EZR, DCAF6, FOSL1, RPL5, CTNND1, SH3GLB1, XRCC6, FAS, LRIF1, SET, JAK1, PAPOLA, POU2F1, PDCD6IP, PIK3R2, PFN2, POLR2G, PIK3R1, CCNA2, RHOB, TBK1, SYNCRIP, DDIT3, EID1, MEF2C, DNMT1, EPAS1, PRDX3, USP22, SERPINH1, RABGGTB, SMAD3, HUWE1, RRAS2, KPNA1, RAD23B, ITGA5, NSD1, EPB41L2, RYBP, STRN, APLP2, PCBP1, MAP4K3, RPS27A, WNK1, SRF, NHERF2, SOCS5, CDC6, MYH10, BACH2, VDAC1, HIPK3, PSMA2, MARK3, TCF3, RAB11A, MAF, RAB27A, PPM1F, HIPK2, DNAJB1, MAPK9, E2F3, RAB9A, PSMA3, SP3, FBN1, TCP1, U2AF2, NFYA, CDC23, RGS1, ID3, RRAS, CREB1, MAPKAPK5, CKS1B, KMT2A, STRAP, HSPD1, PLSCR4, HIP1, EPB41, MAP3K3, NFYB, EIF4A2, SAP30, PICALM, SQSTM1, RCN2, SRRM1, F2R, TMPO, YES1, PDCD4, FNBP1, HSPA5, RDX, CHAF1A, QKI, MCC, RHOA, DDX5, AGO1, CBL, STAT3, SYN2, TOPBP1, SPARC, PTPN1, SYNJ1, MAD2L1, STXBP3, CLASP1, SNX17, CCT2, RANBP9, CTSL, NFKB1, STAT1, TIMP2, TUBB, MOAP1, RAP1A, XPOT, SKI, PPP2R1A, NEDD4, RAN, PAX3, PAK2, TCF4, BCL3, PRKAR2A, VDR, PABPC1, HSPE1, KIF5B, OGT, SNRPD1, CHUK, CALM3, GATA6, TANK, TUBG1, GNAI2, MYO1D, LIFR, ETF1, SRC, IFNGR2, CENPF, UBE2D1, IQGAP1, THAP1, RCOR1, RUNX1, SNX3, MDM4, WBP11, HAND2, SMAD2, PEBP1, H2BC21, RIF1, PSMA7, ARPC2, HSP90AA1, SMARCA5, HNRNPD, ROCK1, NMI, MAP4K5, TBL1XR1, PRNP, SH3BP5, SMAD4, SVIL, GNA13, DDX3X, EP300, RBBP7, ARID4B, SERPINB9, CASP3, HSPA4, SNRPD3, RASA1, HIF1A, SOD2, STAU1, VAV2, PDE4D, UBE2V2, BACH1, PTBP1, TFAP2A, KAT7, STAM2, TPR, UBE2N, VCL, SHC1, NRAS, ZYX, EPS15L1, SOCS3, TUBGCP3, ERBIN, RPS6KB1, MYBL2, PTPN4, EIF2S1, COPS5, XPO1, MDM2, CDKN1A, RBPJ, FOXO3, KAT2B, SUPT16H, GTF2E2, EPS15, PHF1, TGFBR1, UBE2I, TCF12, RACGAP1, LEF1, TOLLIP, FZD4, IL6ST, LIN7C, SLC2A1, GRK5, GTF2H1, ATF3, PAFAH1B1, LAMA4, RHEB, ID2, PTGES3, CSNK1A1, MCL1, PTMA, YWHAZ, DST, YY1, APP, MAPRE1, MED28, PPP2CB, YWHAQ, CLTC, DVL3, TCERG1, FOXO1, RAP2A, USP32, PARP1, SATB1, USP1, STC2, PHLDA3, VEGFA, SIN3B, SETDB1, SKP1, G3BP2, VCAN, GRIP1, SNAP23, PIM1, NCOA2, WBP4, LMNB1, SNRK, CREBBP, UBE2D2, PDPK1, TARDBP, SUMO3, PTCH1, SSRP1, KIFBP, CALM2, SDC2, TRIM23, PML, SENP2, NEK2, STAG1, TXNIP, WDR48, RPS24, SPTAN1, STK24, SAT1, PSMD11, CTTN, RAB8A, RFC1, MYB, SOCS7, ZFAND5, BUB3, TSG101, ATXN1, KIT, SRRM2, COIL, PPP1CC, PPP2CA, SKIL, TIMP3, PPARA, KPNB1, TSNAX, OTUB1, PRKAR2B, LSM3, YBX1, RAC1, NUP133, CFLAR, TSC22D3, TOP1, RANBP2, ZFPM2, UPF2, RBL2, CRKL, MYO1C, RBBP8, PPP2R5C, NSF, EZH2, ATF2, TOM1L1, SSR1, NEDD9, NR2F2, SDC4, MAP2K1, DSP, YWHAH, ITCH

Column: pone.0139165.s002.xlsx-crosstalk-Genes_1
Caption: miRNA and TF, which were called the "cachets". The results are shown in the **S2 Table**  The cachets of the three subnets.(XLSX)  Click here for additional data file
Genes (422): GC, SMARCA4, POU2F1, EIF2S1, FAS, BRAF, ALK, ASH2L, TGFBR1, RAB3A, KDR, LYN, NME1, RAB11A, TSC2, CHUK, CDKN1B, FBLN1, MAPK8IP1, PSMA7, NTRK3, PRNP, ITGAV, HERPUD1, CSNK2A2, E2F1, TUBG1, RHOA, MAP2K5, PQBP1, GATA1, MAP3K8, U2AF1, HMGB1, MAP3K4, BACE1, DNMT3B, MSH2, CDK2, POLR2C, EZH2, MEN1, CALM1, IRS2, KRT1, BAK1, POLR2D, MAPK9, JAK2, CENPF, ATP2A2, HSPA8, PSMC5, IGFBP5, SRC, ATF3, NR4A1, CHEK2, HSPE1, MYBL2, RPS27A, MDM2, SDC4, PHB1, TOPORS, UBE2C, POLD1, ILK, MAP4K5, RIPK2, TPR, FHL2, NUFIP1, SNRPB, EPB42, VASP, CLTC, NFKB1, CASP3, PPID, IMMT, A2M, IFNGR1, NUP62, HOOK2, CCNT1, CHEK1, MCM2, CXCR4, COL2A1, MCL1, BAIAP2, KRT19, ITGB1, NFKBIB, DOCK2, MCM5, CASP1, RPS8, ATR, STAT1, SIRT1, EP300, IGFBP3, ADRB3, NCOA1, DNAJA3, PLK1, DDX11, PRKAB1, SPARC, ABL1, RGS7, PCNA, GRB2, CSNK1A1, E2F4, PRKCA, APBB1, CREBBP, AURKB, HSPA1A, NAP1L1, MMP2, MMP9, DDB1, HNRNPK, TRIP13, CCND1, VAMP2, ERBB2, PSME3, RXRB, SORBS1, ITGA6, CSE1L, PLSCR1, CD19, TRAF2, CCND3, KIT, TNFRSF1B, ESR1, HDAC1, HDAC3, CD2AP, COL1A1, ATF2, ETS1, CD4, RARA, ARID4A, RELB, MCM6, ALDOA, ARFGEF2, AKAP9, FBLN2, RPL11, MAPK8, IRF7, RPL38, CRHR1, NCOA3, CALM3, BAZ1B, HNF4A, DRD3, FOS, COL18A1, NCOR2, PTK2, PTPN1, PTPA, UBE3A, RELA, MYOD1, TPI1, MYC, HBP1, CTSD, TOP2A, HMMR, NEDD9, KAT2B, E2F3, KAT5, NCOA2, SMAD9, CDH1, SORBS2, AMPH, PCBP1, GRB10, CALM2, CTSB, PLCG1, GSK3B, LAMA4, PRKDC, KRT18, DLG4, AKT1, TOP2B, PDE6D, PSMC6, BIRC2, CDK1, ESR2, NEK2, VAV1, SRRM2, SEC61B, BCL3, BRCA2, SMARCA2, CDK7, TXN, HRAS, IL2RB, ARRB2, CASP8, NFKBIA, MET, NPM1, CSNK2A1, PDGFRB, EEF1B2, CDC5L, NRAS, ETFA, ATF4, BARD1, BID, CDK9, ID2, HCK, BCR, RBBP8, HTT, MEIS1, NR3C1, PPARG, RUVBL2, APP, CDK5, CDC25A, FANCA, KLF5, BCL10, BIRC5, PSMD1, MAD1L1, FGFR1, JUND, PSMC4, TRIM26, APC, ELK1, SLC3A2, TK1, KHSRP, ACTR3, PTPRF, PSMD13, PRKAR1A, SIAH1, VIM, NFATC4, CSH1, TRIM25, SLC25A5, CD44, SYN1, RUNX1, GABARAPL2, HDAC4, IRF3, CSF2RB, ING2, HIPK2, RB1, NRIP1, NCOR1, ABCA1, TGFB1, CDC25C, BCL2L1, PSMD10, HSPD1, TERT, TOMM20, ACTG1, FASLG, MSN, CEBPA, CD36, PTK2B, DDX5, MPG, MCM3, IGF1R, NRXN1, PLAT, RB1CC1, MLH1, GNAO1, TRAF1, FUS, BUB3, HIF1A, CCNB1, PSEN1, RPL5, AR, ACTA1, TBP, PECAM1, SF1, PMS1, APOE, MDM4, TERF1, CASP9, BCL2A1, PKD1, ATM, EED, COL4A2, ARHGEF7, FYN, PIAS3, SAP30, JUN, SFN, EGFR, EIF2AK2, PJA2, CDKN1A, MAPK8IP2, H2BC21, CEBPB, TERF2, CRYAB, F2R, TOPBP1, NFKB2, PTMA, IRF1, PSEN2, CCL2, CHD1L, IL7R, PAICS, COL4A1, YWHAH, EEF1A1, RAD23B, CD28, AGTR1, RHOG, INSR, PRKCB, RBMX, RAC2, RUNX2, BAG1, MCM7, BLM, EIF4B, PPP2R2B, LMNA, S100A10, FN1, RIPK1, CD40, ETF1, ATP1A1, FANCC, CCNE1, BUB1B, CLNS1A, HAX1, MUC1, IL6ST, BRCA1, BIRC3, SFPQ, PRKCG, LZTR1, SYK, MKNK1, SP1, CAV1, PSMA1, MAPK1, ITGB2, LCK, NCF4, HSPB1, USP1, ING1, TP53, VCP, CCT7, EPHA2, CCT5, PML, NID1, REL, CAD, PDGFB, MAPRE1, DAXX, RPL31, KHDRBS1, IRS1, ATF7, MAPT, PTPRC, CLN3, ID3

Column: pone.0139165.s002.xlsx-crosstalk-TFs
Caption: miRNA and TF, which were called the "cachets". The results are shown in the **S2 Table**  The cachets of the three subnets.(XLSX)  Click here for additional data file
Genes (19): ESR1, E2F4, SP1, AR, TFAP2A, STAT1, EGR1, REST, JUN, TP53, E2F1, HIF1A, RELA, ETS1, MYC, MYB, RARB, NFKB1, RARA

Column: pone.0139165.s002.xlsx-joint-Genes
Caption: miRNA and TF, which were called the "cachets". The results are shown in the **S2 Table**  The cachets of the three subnets.(XLSX)  Click here for additional data file
Genes (82): RB1, TNFRSF1A, RORA, CREBBP, CASP3, STAT1, MYB, NPM1, TBL1X, MAPK1, YWHAH, JAK1, APP, SIAH1, ZNF148, MAPRE1, SRRM2, CAV1, EP300, UBE2D3, SOCS3, GADD45B, GRB2, HSPA8, SFPQ, PRKAR1A, PIK3R1, UBE3A, COL4A2, MCL1, SPEN, REV3L, NCOA1, TGFBR2, STAT3, CDKN1A, SP1, POU2F1, PRNP, VIM, FYN, CASP8, SPTBN1, PSME3, ETS1, SKI, SOD2, UBC, MAF, MDM2, HIF1A, HDAC4, PSEN1, RUNX1, MYBL2, NR3C1, ITGB1, TOP2A, NCOA3, PML, NCOR2, RUNX3, SOS1, CEBPB, SRF, MAP3K14, KAT2B, TCF4, MET, IRS2, TGFBR1, KIT, HBP1, JUN, MITF, TOPORS, SIRT1, SQSTM1, SMARCA2, GSK3B, CCNA2, CSNK2A1

Column: pone.0139165.s002.xlsx-joint-Genes_1
Caption: miRNA and TF, which were called the "cachets". The results are shown in the **S2 Table**  The cachets of the three subnets.(XLSX)  Click here for additional data file
Genes (371): BAG1, TRIM25, LZTR1, MLH1, MYOD1, MCM6, HMMR, ATP1A1, TGFB1, CDK2, CDC25C, SFPQ, KRT18, REL, BCL2L1, NFKB2, PSMC4, CLU, BSG, PSMB7, PKD1, CCT5, MAPT, CD63, SQSTM1, CASP7, HIPK2, HDAC4, DPF2, ING1, ARRB2, PNRC1, PRKCZ, ID2, GRB2, RUVBL2, BTG1, FGFR1, BIRC2, PTTG1, PSMA1, PLEKHF2, RARA, TNFRSF1B, STAT2, HSPA8, EEF1A1, COL4A1, SIAH1, ATF3, CDH5, CEBPA, MYBBP1A, KAT2B, GC, CD36, TOPORS, APC, EXOSC10, RHOA, PDGFRB, CSF3R, PMS1, ATP5F1B, PTPN6, CDC25A, MPG, SP1, MUC1, AP1B1, TRAF1, SRRM2, NPM1, PTK2, SMAD9, CCNB1, BACE1, POLR2C, ABCA1, NFKB1, TOP2A, TGFBR2, TNFRSF14, SPTBN1, IFNGR1, RAD51, ESR2, PSME3, MCM3, TPI1, CAV1, HIF1A, H2BC21, ERBB2, IRF3, HERPUD1, BAK1, RPS6KA1, PSMD7, CD4, CSNK2A1, LMNA, TGFBR1, ELK1, AKAP9, E2F4, GSK3B, MAPK8, CSNK2A2, MDM4, SUMO3, PHB1, PRNP, ACTG1, PRKCA, HBP1, MAPK1, MAP2K5, EIF2AK2, MAPK9, JUN, ESR1, RUNX1, CEBPB, DDB2, MYB, CDK9, CDC5L, SYK, TRIM26, RPS6KB1, GLP1R, FHL2, DAXX, RIPK1, AKT1, NFYC, CCT7, NAP1L1, BRCA2, AURKB, HCK, SKI, ARFGEF2, RPS27A, ATR, EIF4G1, JAK2, MDM2, DDB1, BCR, EZH2, CSNK1A1, C1QBP, CD40, DDX5, DNAJA3, BMP7, MAP3K4, MTHFD1, FASLG, TNFRSF1A, CHEK2, KLF5, NME1, CDC7, MCL1, SAP30, ABL1, CDH1, CHEK1, TFAP2A, SMARCA4, HMGB1, FANCC, SLC3A2, CD28, CDKN1B, PCNA, POU2F1, POLD1, PRKCB, PRKAR1A, CSF2RB, PTMA, PCMT1, RB1, CRX, PSEN2, ACTA1, BLM, RFC2, MAP3K14, FBP1, BID, PLCG1, KDR, ETS1, TXN, IRS2, CCNE1, FOSL1, CUL5, MCM7, IGF1R, APBB1, CCND1, SYN1, ATF4, NCOA3, LCK, HDAC1, NRIP1, NEDD9, CASP8, EPHA2, HDAC3, GSK3A, RAD23B, FBXL12, RPS8, GRB10, ATP2A2, ASH2L, RRAS, ITGA5, NR5A1, NCAM1, BIRC3, HAX1, TSC2, ID3, DEK, PSMC5, BCL6, HRAS, PPARG, IL6ST, PLAUR, PSMD10, SLC25A5, BRAF, STAT1, CBFA2T2, SOCS1, CASP1, FOS, CTSD, CD79A, GATA1, STAT3, FUS, RERE, E2F1, PRKAB1, MYC, PJA2, PSMD13, NR4A1, CREBBP, TERF1, PIAS3, FYN, CASP9, ENG, NOS1, MET, CHUK, MITF, CALM3, SRC, TP53, EP300, BRCA1, IRF1, IRF7, IL2RB, RIPK2, EGFR, NCOA2, CXCR4, S100A10, APOE, NCOR1, DLG4, BARD1, IRS1, SOS1, RBBP8, PSMD14, ACTR2, RET, NCOR2, MCM5, SH3GLB1, CSNK2B, PTK2B, TP73, NFKBIB, CDKN1A, ATF2, PPARGC1A, EPOR, CDC37, UBE2L3, ATM, MYBL2, RUNX2, PRKDC, RELA, RBMX, NR3C1, BCL10, GJA1, CCND3, CD44, APP, RHOG, AR, FTH1, NFYB, KIT, HNF4A, EEF1B2, E2F3, BIK, CD2AP, TUBG1, N4BP1, FGFR4, CDK5, UBE2D3, HSPA1A, CLASP2, ALK, PSMA5, POLR2H, CCNT1, ITGA6, FANCA, LYN, SHC1, CASP3, RPL31, ARHGEF7, CALM2, ATF7, KAT5, KHDRBS1, LIG1, HSPD1, RPL5, CDK1, RELB, CLTC, BCL3, ALDOA, HTT, IL7R, JUND, NCOA1, CD19, INSR, ARID4A, MSH2, HHEX, INSIG1, TERT, TMPO, KRT8, PML

Column: pone.0139165.s002.xlsx-joint-TFs
Caption: miRNA and TF, which were called the "cachets". The results are shown in the **S2 Table**  The cachets of the three subnets.(XLSX)  Click here for additional data file
Genes (21): EGR1, STAT1, E2F1, RELA, TP53, ESR1, HIF1A, MYC, TFAP2A, JUN, MYB, AR, CEBPA, CREB1, E2F4, RARA, ETS1, RARB, REST, NFKB1, SP1
